Source: Rummagene, which extracts columns of genes from supplementary tables. Genes are given as human symbols even where the study used another organism, and not in the table's order.

Genes (7): ATP5PF, F2, F3, F5, F7, F8, F9
Column: ao2c08135.nxml--formulation
Caption: depicting that the release from SLNs is primarily associated with controlled swelling of chitosan (**Table 4**)  Kinetic Models and Mechanism of Drug Release from Both Coated and Uncoated SLNsformulationsF5F7F8F9

Paper: PMC10249022
